Paper: PMC6181582
Gene lists read by software from the paper's tables and supplementary files (Rummagene). Names were converted to human gene symbols, whatever the organism studied; row order is not kept.

Column: NIHMS990598-supplement-Supplemental_information.xlsx-SuppTable2-Protein_Name
Caption: proteins were identified, quantified, and used for statistical analysis across the longitudinal patient cohort (**Supplemental Table 1**)
Genes (139): A1BG, A1CF, A2ML1, ABCA3, ACSL3, ACTC1, AGPS, AHSG, AMBP, APOA1, APOA2, APOA4, APOB, APOC2, APOC3, APOE, APOH, APOL1, ARAP2, ATF6, ATRN, BTD, C1QA, C1QB, C1QC, C1R, C1RL, C1S, C2, C4BPA, C4BPB, CD248, CD44, CFB, CFHR1, CHL1, CKAP4, CNDP1, CNTN1, CPN2, CR2, CRP, DEFA1, DPP4, EDDM3A, EEF1A1, EEF2, EFEMP1, ERAP1, ERVMER34-1, F13B, FAN1, FBLN1, FCN2, FETUB, FHDC1, FN1, GGH, GP5, GREM1, HABP2, HBB, HGFAC, HPSE, HRG, HSCB, HSPA5, ICAM2, ICOSLG, IGF2R, IGFBP3, IGFBP6, ITIH1, ITIH2, ITIH3, ITIH4, KCNQ3, KLKB1, KNG1, LAMB1, LAMC1, LBP, LCAT, LDHB, LPA, LUM, LYVE1, MASP1, MBL2, MCAM, MMRN1, MRS2, NCAM1, NID1, ORM1, P4HB, PAMR1, PDIA3, PEBP1, PI16, PIGR, PIMREG, PLTP, PPBP, PRG4, PROC, PROCR, PROS1, PROZ, PTGDS, PTPRG, QSOX1, REG1A, RRAGC, SAA1, SAA2, SAA4, SCN2A, SELENOP, SERPINA1, SERPINA3, SERPINF1, SERPINF2, SHBG, SLC25A6, SPP2, THBS4, THRB, TIMP1, TKT, TLN1, TNXB, TPM1, VASN, VWF, WDR1, XPNPEP1, ZFP14, ZYX
